Paper: PMC4651506 (part 2 of 4)
Source: Rummagene, which extracts columns of genes from supplementary tables. Genes are given as human symbols even where the study used another organism, and not in the table's order.

Column: pone.0143436.s001.xlsx-D114-Gene_Symbol
Caption: genes in different stage groups. More detailed information regarding these DEGs is listed in **S1**  List of up-regulated genes compared with D12P.(XLSX)  Click here for additional data file
Genes (1087): A4GALT AAAS AAR2 AARS1 AATF ABCB8 ABCF1 ABCF2 ABHD11 ABI2 ABITRAM ACOT4 ACP1 ACTR1B ADAMTS17 ADAT2 ADK ADPRS ADSL AFMID AGBL5 AGFG1 AGPS AHCY AIMP2 AK1 AK3 ALDH1L1 ALDH1L2 ALG12 ALG14 ALG8 AMD1 AMFR AMMECR1L AMN ANAPC1 ANGPTL2 ANKRD10 ANKRD39 ANKS1B ANKS6 AP1S1 AP3S1 AP4M1 APEX1 APOBEC2 APOOL APRT ARHGAP11A ARHGEF10 ARL2BP ARL3 ARLN ARMC6 ARMH3 ARPC1A ARRDC4 ASAP3 ASCC3 ASF1B ASNSD1 ASPHD2 ASTN2 ATAD2 ATAD3A ATG12 ATIC ATM ATP11C ATP13A2 ATP4B ATP5IF1 ATP5MC2 ATP5ME ATPAF1 ATXN1 AUP1 AURKAIP1 AVEN AXDND1 B3GALT6 B4GALT3 BACE1 BACH2 BBLN BBS5 BBX BCAS3 BCL2L12 BCS1L BDH2 BID BIVM BLMH BLOC1S5 BMS1 BNIP3 BOLA1 BOLA2B BOP1 BPNT1 BPNT2 BTF3L4 BUB1 BUD31 BZW1 C12orf43 C19orf53 C4BPB CA9 CABLES2 CACNA2D3 CADM2 CAPG CAPSL CARD10 CARD9 CARNMT1 CASKIN1 CBLN1 CBX3 CBX6 CCDC127 CCDC86 CCNA2 CCNB1 CCND2 CCNE1 CD209 CD44 CDC20 CDC26 CDC27 CDC34 CDC42BPA CDC42EP5 CDCA3 CDH15 CDIN1 CDK11A CDT1 CEBPG CEL CELSR1 CENPT CENPW CEP295 CEP89 CERS2 CGRRF1 CHAC2 CHAF1A CHAF1B CHCHD4 CHCHD5 CHCHD6 CHD4 CHEK1 CHEK2 CHURC1 CINP CLDN10 CLDN12 CLDN2 CLEC10A CLEC5A CLOCK CLP1 CLPP CLSPN CMSS1 CNIH1 CNOT7 CNPY2 COL2A1 COL8A1 COMMD3 COMMD5 COMMD9 COP1 COPB1 COPS2 COPS5 COPZ1 COQ8A COX15 COX17 CPAP CPD CPSF1 CPSF4 CRADD CREB1 CRP CSNK2A1 CSTF2T CTSV CXCL2 CYBA CYFIP1 CYP27C1 CZIB DACH2 DAD1 DAP DAP3 DBF4 DCAF13 DCTN2 DCTPP1 DDIAS DDX1 DDX19A DDX20 DDX21 DDX31 DDX56 DEAF1 DENR DESI2 DGAT1 DHRS1 DHX29 DHX32 DIABLO DKC1 DNA2 DNAAF4 DNAH8 DNAJA3 DNAJC16 DNAJC2 DNPEP DNTTIP2 DOLK DOP1A DPAGT1 DPH1 DPM1 DRC4 DRG1 DSCC1 DSG2 DTL DTYMK DUS3L E2F1 E2F3 E2F5 EBNA1BP2 ECSIT EEF1A2 EEF1B2 EEF1E1 EGLN3 EHF EI24 EIF2A EIF2B1 EIF2B5 EIF2S1 EIF3B EIF3L EIF3M EIF4A1 EIF4B EIF4E2 EIF4EBP2 EIF6 ELAC2 ELAVL4 ELOA ELOF1 ELOVL5 ELP2 ELP3 ELP4 EMILIN3 ENTPD4 ENTPD7 EPRS1 ERCC6 ERGIC2 ERLIN1 ERP29 ESD ETF1 ETS2 EXD2 EXOC4 EXOSC1 EXOSC3 EXOSC4 EXOSC5 EYA3 FABP5 FAM120A FAM131C FAM149B1 FAM174C FAM53C FANCA FANCF FARSA FASTKD2 FASTKD4 FBRSL1 FBXL15 FBXL16 FEN1 FERMT1 FERRY3 FKTN FLRT3 FMN1 FNDC3A FNTB FOXK1 FRA10AC1 FSAF1 FSTL3 FUT8 GADD45A GALE GALK2 GALNT7 GAPDH GAR1 GCN1 GEMIN6 GFUS GGA2 GINS1 GINS2 GJA9 GJB1 GLDN GLO1 GLRX3 GMFB GNB1L GNL3 GNPTG GOLPH3L GOSR1 GPANK1 GPATCH4 GPT GRB14 GRHPR GRIK5 GRSF1 GSR GTF2E2 GTF2IRD1 GTF3C2 GTF3C4 GTF3C6 GUSB H1-5 HACD3 HAPLN3 HARS2 HAUS1 HBS1L HCN1 HDAC2 HDGF HDHD5 HELZ HEMK1 HERC1 HERPUD2 HHATL HILPDA HIRA HM13 HMMR HNRNPH2 HPF1 HPRT1 HPSE HPSE2 HS2ST1 HS6ST2 HSCB HSPA14 HSPA4 HSPB7 HTR3B HYAL3 IAH1 ID4 IDS IFNGR1 IFT20 IFT81 IGFBP1 IL2RB IMMP2L IMPA1 INHBA INPP4A INTS13 INTS7 IRAK1 ISG20 JAGN1 JPT1 JUN KARS1 KBTBD11 KBTBD4 KCND3 KCNH7 KCNK7 KCNQ1 KCTD15 KDELR2 KDELR3 KIAA2013 KLHL41 KNSTRN KPNA2 KPNA6 KRT14 KRT17 KXD1 KYAT3 L3MBTL2 LAMC2 LAMTOR2 LANCL3 LARGE2 LARP1 LARS1 LDHA LDHD LDLRAD3 LEPROTL1 LGTN LHPP LIM2 LIMK2 LIN54 LIPI LPAR6 LRP1 LRRC4C LSM12 LSM5 LTA4H LTF LTV1 LYPLA1 LYPLAL1 LYSET LZTR1 MACF1 MAGI2 MAN1A2 MAN1B1 MAN2A1 MAP3K12 MAP3K8 MAP7D3 MAPKAP1 MAPKAPK5 MARCHF2 MARCHF9 MARVELD1 MAST1 MBD2 MCM4 MCM5 MCPH1 MCRIP2 MCUB MCUR1 ME3 MED21 MEF2B MEN1 MESD METAP1 METAP1D METTL5 METTL8 MEX3B MICOS13 MICU2 MINPP1 MIX23 MKI67 MKNK1 MMP3 MMP7 MOB3C MOCS2 MON2 MPC2 MPHOSPH10 MPI MPV17 MRAP2 MRPL11 MRPL13 MRPL15 MRPL17 MRPL19 MRPL2 MRPL20 MRPL30 MRPL32 MRPL35 MRPL36 MRPL37 MRPL4 MRPL45 MRPL51 MRPL9 MRPS10 MRPS11 MRPS15 MRPS16 MRPS18B MRPS18C MRPS21 MRPS24 MSMB MTERF3 MTFR1 MTHFD1 MTHFD2 MTPAP MTRES1 MYBL1 MYBPC3 MYC MYDGF MYH6 MYO19 MYO5A MYO5B NAA10 NAA25 NAA30 NAA50 NAE1 NANP NANS NARS1 NCAPD3 NCAPH2 NCLN NCOA7 NDC80 NDUFA11 NDUFA7 NDUFAF1 NDUFAF2 NDUFAF4 NDUFB2 NDUFB6 NDUFC2 NECTIN2 NEIL1 NEK2 NEK6 NF2 NGDN NHEJ1 NHP2 NIF3L1 NIP7 NKRF NLE1 NLN NME1 NME2 NOB1 NOC3L NOLC1 NOP16 NOP56 NOP58 NOP9 NOS1AP NPM1 NPM3 NR2C2 NRCAM NSF NSL1 NSMAF NSMCE4A NSUN2 NTMT1 NUCLEOLIN NUDCD2 NUDCD3 NUDT5 NUP155 NUP54 NUP85 NUTM2D NXT2 OBSL1 OCEL1 ODR4 OIT3 OLA1 OR1M1 OR6C6 ORC6 ORMDL1 OSGEP OSGEPL1 OSGIN2 P3H4 P4HA3 PABPC1 PABPC4 PAFAH1B2 PAH PAICS PAK1 PALLD PARD3B PARL PBDC1 PCID2 PCLAF PCMT1 PCNA PCYOX1 PCYOX1L PDCD2 PDCD5 PDE12 PDE3A PDE4B PDE6D PDK1 PDXP PELI2 PES1 PEX11B PEX19 PGM2 PHC2 PHC3 PHF21A PHOSPHO2 PHPT1 PIAS1 PIAS2 PIGR PIGX PKMYT1 PLAT PLB1 PLOD1 PLPP1 PNO1 PNPO POC1A POLB POLD1 POLD2 POLE2 POLM POLQ POLR1A POLR1B POLR1D POLR2C POLR2E POLR2H POLR2L POLR3C POLR3D POLR3K POLRMT POMGNT2 POU1F1 PPAN PPIB PPIH PPP1R14B PPP1R9A PPP2R1B PPP2R5C PPP3CB PPRC1 PPY PRADC1 PRDM15 PRELID1 PRKAR2A PRKCH PRKCI PRMT3 PRMT5 PRMT7 PROCR PRPF40A PRPSAP1 PRRX2 PRSS8 PRUNE1 PSD PSMA5 PSMB5 PSMC2 PSMD14 PSMD6 PSME3 PSMG1 PSMG4 PTCD3 PTDSS2 PTGES3 PTP4A1 PTPN1 PTRH2 PTS PUM3 PURB PUS1 PUS3 PUS7 PWP1 PWP2 PXDN PYCR3 QNG1 QPCTL R3HCC1 RAB10 RAB13 RABEPK RABIF RABL6 RAD18 RAD51AP1 RALY RAP1A RASAL2 RASGRP1 RBM15B RBM28 RBMS1 RBMX RCC1L RCL1 RCN1 RECQL REEP3 REG3G RELL1 REV1 REX1BD RFC3 RFXANK RGS7 RHBDF2 RHOF RILPL1 RIMBP2 RIOK1 RIPK3 RNASEH1 RNASEH2B RND3 RNF121 RNF128 RNF13 RNF44 RNF8 RORA RPA2 RPAP3 RPF2 RPL27A RPL31 RPL4 RPL6 RPLP1 RPLP2 RPP21 RPP25L RPS14 RPS18 RPS2 RPS21 RPS27 RPS27L RPS6KB1 RPSA RPUSD2 RRM2 RRP12 RRP8 RRP9 RSL1D1 RSRC1 RTCB RTKN RTRAF RUMY1 RUNDC3A RUNX1 RUVBL1 RWDD3 RXYLT1 SAP30L SAR1A SARS2 SCD SCP2 SDF4 SDS SEC13 SEC22B SEC24B SEC61A1 SELENOH SEPTIN5 SFTPB SFXN1 SGCD SH3BP2 SH3GL3 SH3GLB2 SHISA3 SIL1 SIVA1 SKA1 SKAP1 SLAIN2 SLC16A3 SLC1A1 SLC1A4 SLC22A15 SLC25A10 SLC25A22 SLC25A51 SLC30A9 SLC33A2 SLC34A2 SLC35A2 SLC37A4 SLC38A2 SLC38A9 SLC39A13 SLC39A6 SLC39A9 SLC50A1 SLC6A14 SLC6A8 SLC7A1 SLC7A5 SLC9A4 SLF2 SLX1B SMAD4 SMAP1 SMARCC1 SMARCE1 SMO SNRPG SNRPN SOSTDC1 SOX9 SPATA17 SPATA6 SPATS2 SPDL1 SPDYA SPTBN1 SRFBP1 SRM SRPRB SRPX2 SRXN1 SS18L2 SSB SSBP1 SSR3 SSRP1 STPG2 STT3A STX16 STX3 SUMO1 SUPT20H SURF4 SURF6 SUV39H2 SVIP SWSAP1 SYCP2 SYNCRIP TAB1 TAC1 TAF12 TAMM41 TATDN1 TAX1BP3 TBC1D5 TBC1D9B TCF19 TCIM TCN1 TERF2 TFAM TFB1M TFF2 THG1L THOC1 THOC5 THOC7 THOP1 THTPA THUMPD3 TIMCC TIMM10B TIMM13 TIMM23 TIMM44 TIMM50 TIMP1 TIPE3 TIPIN TK1 TM2D2 TMED4 TMED5 TMEM126A TMEM165 TMEM167A TMEM170A TMEM183A TMEM219 TMEM223 TMEM230 TMEM38B TMEM70 TMTC4 TMUB1 TMX3 TNNT3 TOGARAM1 TOM1L2 TOMM20 TOMM5 TOMM70 TP53RK TPD52 TPK1 TPM3 TPPP TPRKB TRABD TRAFD1 TRAIP TRAM1 TRAM2 TRAPPC13 TRAPPC8 TRDN TRIM27 TRIM50 TRMT1 TRMT10A TRMT13 TRMT2B TRMT6 TSFM TSKU TSLIG3A TSN TSPAN6 TSR1 TTC13 TTC3 TTC39A TTC7A TTC7B TTLL1 TTLL5 TXN TXNDC12 TXNDC9 TXNL4B TYMS UBA5 UBA6 UBAC1 UBE2E3 UBE2K UBE2Q2 UBE2QL1 UBE2T UBE2W UBE3C UBE3D UBE4A UBL7 UBXN4 UBXN6 UBXN8 UCHL5 UFC1 UFSP2 UGT8 UHRF1 UHRF2 UMPS UNC119 UNC5C UPF3A UPRT UQCC1 UQCR11 URB1 URI1 USP28 USP3 USP45 UTP18 UTP4 UVRAG UXT VARS1 VCF1 VMP1 VOPP1 VPS13B VPS37B VPS45 VRK1 WAC WASHC5 WDR26 WDR3 WDR43 WDR46 WDR5 WDR53 WDR55 WDR74 WDR81 WDR83OS WFDC1 WIPI2 WNT2B XPO5 XPR1 XRN2 YIPF3 YIPF5 YKT6 YME1L1 ZBED4 ZC3H14 ZC3HC1 ZDHHC16 ZDHHC9 ZMAT3 ZMYM3 ZMYND19 ZNF106 ZNF207 ZNF232 ZNF251 ZNF281 ZNF32 ZNF593 ZNF664 ZNF677 ZNF706 ZNHIT3 ZNRD2 ZSCAN22

Column: pone.0143436.s001.xlsx-D15_D30-Gene_Symbol
Caption: genes in different stage groups. More detailed information regarding these DEGs is listed in **S1**  List of up-regulated genes compared with D12P.(XLSX)  Click here for additional data file
Genes (6): HERC6 ITM2A JAK3 RND3 SLC25A36 TLDC2

Column: pone.0143436.s001.xlsx-D15_D90-Gene_Symbol
Caption: genes in different stage groups. More detailed information regarding these DEGs is listed in **S1**  List of up-regulated genes compared with D12P.(XLSX)  Click here for additional data file
Genes (5): DPP4 FAT3 RAB11FIP1 TNFSF10 USP25

Column: pone.0143436.s001.xlsx-D15_D114-Gene_Symbol
Caption: genes in different stage groups. More detailed information regarding these DEGs is listed in **S1**  List of up-regulated genes compared with D12P.(XLSX)  Click here for additional data file
Genes (26): ACAD9 CXCL14 DIAPH2 EIF5 ENDOD1 GABARAPL1 GPX4 GRAMD1B KDM5A LMCD1 MPLKIP NIPSNAP1 PICALM PLCG2 PMEPA1 PROS1 PTP4A1 PTP4A2 RNFT1 SCML2 SHROOM2 SLC36A2 SLPI SPINT1 TPP1 UCHL3

Column: pone.0143436.s001.xlsx-D30_D114-Gene_Symbol
Caption: genes in different stage groups. More detailed information regarding these DEGs is listed in **S1**  List of up-regulated genes compared with D12P.(XLSX)  Click here for additional data file
Genes (100): ABCD4 ALDH2 ANK1 ANTKMT ARL8B BASP1 BHLHE40 BSG CANX CCDC7 CD46 CDC42EP3 CDCA7L CDIPT CEBPD CELSR1 CHMP2B CHRD CLIP1 CNTLN COL12A1 CRIM1 CST3 CST6 DAAM1 DAB2 EAF2 EDN1 ENO1 EPCIP F2 FEN1 FH FOXN2 FZD6 GGH GNG12 GPR143 GRID2 HTATIP2 ICAM1 IFI30 IGFBP3 IL13RA1 IL4R KDSR LIF LMCD1 LMNB1 LRRC4C LTBP1 M1AP MAN2B1 MAP2 MAPK9 MARCKS MED13L MIDN MPZL2 MRPL2 MRPL42 MRPL44 NDC1 NPC2 NR3C1 ODAD1 P2RX4 PARP8 PCSK1N PCYOX1 PDZK1IP1 PGK1 PIWIL1 PMEPA1 PROC PTPA PTPMT1 RAP1GDS1 REXO2 RIMS2 RNMT SBNO2 SLC16A7 SLC1A5 SLC29A1 SLC36A2 SLC39A14 SPP1 SUMF1 TBC1D5 THBS1 TIPE2 TM4SF1 TPI1 TSPAN17 UCK2 UGP2 WWC1 ZFHX3 ZNF716

Column: pone.0143436.s001.xlsx-D60_D114-Gene_Symbol
Caption: genes in different stage groups. More detailed information regarding these DEGs is listed in **S1**  List of up-regulated genes compared with D12P.(XLSX)  Click here for additional data file
Genes (253): ABHD12 ABHD12B ABHD13 ABT1 ACAD11 ACADVL ACO1 ACRBP ADAMTS10 ADAMTS3 AJAP1 AKR1E2 AKTIP ALG3 ALG5 ALX4 ANKRD33B AP3B1 APIP APMAP ARHGAP28 ARHGEF10L ARSD ASNS ATG4A ATG7 BATF3 BCL11A BTF3L4 C1QTNF2 C5 CALML5 CAMKV CCDC93 CD44 CDC42EP3 CDK19 CDKAL1 CEBPD CENPN CERS4 CHID1 CHPT1 CLIP1 CLPTM1L CMC2 COL24A1 CP CPB2 CPQ CSRP2 CXCL14 CYB561D2 DACH1 DBI DCP2 DDHD2 DDRGK1 DDX41 DES DNAJB14 DNAJC21 DNASE1L1 DPH7 DPP7 DSG2 DYNLRB1 EIF2S2 EIF5 EMC7 ENSA ENTPD4 ETNPPL ETS2 FADS3 FAM241B FBXO31 FBXO44 FGFR1 FKBP1B FLRT3 FSTL3 GALNS GALNT3 GAMT GATC GGCT GJA4 GLA GRAMD1B GRAMD2B GTPBP8 HACD3 HAPLN4 HELZ HIGD1A HPS3 HSD17B2 IFI30 IL13RA1 IL23R IL4R IL7 ITGB5 ITM2C KAZN KIF26B KREMEN1 LAMP1 LCN1 LGMN LHFPL2 LRPAP1 LRRC58 LY96 LYZ MAPK9 MDN1 METTL22 METTL26 MFAP4 MKX MMADHC MMGT1 MMP3 MON2 MPZL2 MRPL54 MSRA MTFP1 MYO19 NABP1 NAGPA NAV2 NAXE NDRG1 NDUFB10 NEMF NFE2L3 NFU1 NMT2 NPDC1 NR1H4 NR3C1 NUCB1 NUDT15 NUDT4B OGFOD3 OSBPL3 P2RX4 PAK1IP1 PAQR3 PAQR5 PARP16 PCBD2 PDCD6 PGA5 PHLPP1 PIGR PLD3 PLEKHH1 PLXNA2 POGK POLD4 PPP2R2C PRDX4 PRKAA1 PRLR PROS1 PRSS2 PSAP PSMD10 PTPN11 PTPRO PUS10 QTGAL RAB15 RANGAP1 RAP1GDS1 RAPH1 RCBTB2 RNF130 ROS1 RREB1 SCG5 SCN1B SEL1L SELENOM SERPINI1 SFXN2 SH3GL3 SIGIRR SIGMAR1 SLC12A4 SLC16A12 SLC22A23 SLC23A2 SLC2A12 SLC2A3 SLC2A5 SLC35B2 SLC4A4 SLC66A1 SLC66A2 SLC7A4 SMYD3 SNX8 SOCS3 SPAG16 SPRYD4 SRC SRGAP2 SSH3 STUB1 STX11 STX12 SUSD6 SYK SYS1 TAPT1 TBC1D22A TBCE TEAD2 TGFBR1 TIMM9 TKT TLCD4 TLE3 TMED3 TMED9 TMEM135 TMEM185B TNFRSF18 TNS3 TOMM40L TSPAN16 TTC39A TXNDC15 TYK2 UBE2E3 UNC50 VMP1 VPS35L WDR33 WDR7 WFS1 XPR1 YWHAQ ZFYVE21 ZNF540 ZNF652 ZNF655 ZNHIT1

Column: pone.0143436.s001.xlsx-D90_D114-Gene_Symbol
Caption: genes in different stage groups. More detailed information regarding these DEGs is listed in **S1**  List of up-regulated genes compared with D12P.(XLSX)  Click here for additional data file
Genes (48): AKR7A2 AKT2 ALG2 ARHGEF5 ARSK ATXN7L3 AZU1 BCL2L11 C6 CHCHD4 CTNNB1 DCAF4 FAF2 FAT1 FOXO3 HAX1 HGH1 HMGN4 HSPBAP1 KRT15 LAMTOR4 MED4 MON1A MRPL34 NOL6 NRXN3 NUDT15 OPRK1 PHTF2 PIGG PNKD POGK PSORS1C2 RAB3GAP2 RAI14 SNX8 TARBP2 TGIF2 TMEM70 TRMT61B TSPAN1 TSPAN33 TTC29 TTC7B TTLL11 TXN VSNL1 ZC3H13

Column: pone.0143436.s005.xlsx-Yellow-Gene_Symbol
Caption: and 246 genes, respectively. A list of genes in each module is provided in **S5 Table**  Annotation of each network module.(XLSX)  Click here for additional data file
Genes (57): ADAM9 ADCK5 ASNSD1 ATXN7L3 C19orf18 CACFD1 CC2D2B CCNE1 CD163L1 CEP290 CNTN5 CTNNBL1 CYTH1 DIP2B ENO1 ENSA ETF1 FBXW7 FOXJ3 GABARAPL1 GLT1D1 KLHL18 LPIN1 MAGI3 MED4 MMADHC MPPED2 MRPL2 MRPL52 MTMR8 MYOM1 NBEA NDUFB10 NISCH NPHP1 NTRK3 PCYOX1 PIGB PPP1R3D PTPMT1 RAD54L RIPOR3 RUSC1 SLC13A1 SLC75A1 SMARCD2 SOX13 SPOCK1 SPRYD4 SRGAP2 SRSF11 TCTN3 TIMM8A TRPC1 TSPO TXN WWC1

Column: pone.0143436.s005.xlsx-Green-Gene_Symbol
Caption: and 246 genes, respectively. A list of genes in each module is provided in **S5 Table**  Annotation of each network module.(XLSX)  Click here for additional data file
Genes (35): AKAP11 ATP5ME BBS4 BPNT2 CCNB1 CDC20 CDCA3 CIRBP COL4A5 CYTIP ECT2 EXOSC1 GAPDH GINS1 IGF1R KPNA2 MAD2L1 NDC80 NEK2 NHP2 NUCB2 ODAD1 PCLAF PCNA PPDPF PPIC SCD5 SLC2A4RG SUV39H2 TCF19 TK1 UBE2C WDR47 ZER1 ZNF593

Column: pone.0143436.s005.xlsx-Brown-Gene_Symbol
Caption: and 246 genes, respectively. A list of genes in each module is provided in **S5 Table**  Annotation of each network module.(XLSX)  Click here for additional data file
Genes (211): ABCA1 ABCG2 AKAP7 ALDH1L1 ALG3 ALG5 AMD1 ANAPC16 APPL2 ARCN1 ARFGAP3 ARHGEF12 ARL1 ASNSD1 ATOX1 ATP1A1 B3GAT3 BAZ2A BET1 BIVM BLOC1S5 BRD4 BRD8 C1GALT1C1 C1orf35 CAV1 CCDC167 CCND2 CDIPT CEBPG CGRRF1 CHD4 CHTOP CMTM6 COL24A1 COPB1 COQ4 CYFIP1 DAP DDOST DERL1 DESI2 DIPK2B DNAAF2 DNAJC21 DNAJC3 EIF4EBP1 ELAPOR1 ELMO2 ELOA ELP4 EMC4 ENTPD4 ENTPD7 EPHX1 EPRS1 ETV6 EYA3 FAM114A1 FEN1 FGFR2 FHIT FKBP11 FKTN FLNB FMR1 FOXJ2 FOXRED1 FRAS1 FRYL FSTL4 FZD6 GALK2 GNAS GOLT1B GOSR1 GTPBP1 HACD2 HELZ HMGB1 HPSE2 HS3ST4 HTR2C ICMT IL13RA1 KCND3 KCNMA1 KDELR2 KDELR3 KIAA0232 KIAA1328 KPNA1 KPNA6 LAMB2 LMAN1 LRRC59 MANF MAPK9 MAPKAP1 MCUB MEIOB MESD MGRN1 MOCS2 MRPL20 MRPL35 MRPL42 MRPS34 MTFP1 MYD88 MYDGF MYO5A NANP NDUFA5 NDUFB6 NDUFC2 NEK6 NFYC NHLRC2 NME1 NOTCH1 NUDCD1 NUMA1 NUP188 ODR4 OGFR ORMDL1 OSTC P4HA1 PAN3 PCED1A PDIA4 PDK1 PPRC1 PRDX4 PSTPIP2 RAB1A RAB2A RAC3 RANBP6 RCOR3 RIMKLB RNF144A RNF170 RNFT1 RPN2 RTCB RTN3 SAR1A SDC4 SDF2L1 SEC13 SEC22B SEC61A1 SEC61G SFXN1 SGSM1 SLC10A3 SLC35A2 SMAP1 SMIM14 SNRPN SP2 SPAG16 SPAG9 SPCS3 SRP72 SSR1 SSR3 SSR4 STT3A STX8 SUN2 SURF4 TBL1X TFRC TICAM2 TIMM10B TM2D1 TMED2 TMEM167A TMEM183A TNRC6A TRAM1 TSHZ1 TSPAN6 TTF1 TUSC2 TXNDC9 UBA5 UBAC1 UBE2J1 UBQLN1 UBR2 UCHL3 UFL1 UNC45A UPF2 UPF3A UQCC2 USH2A USP10 UXT VPS36 WDR43 WFDC1 YIF1A YIPF5 YKT6 ZFYVE1 ZNF281

Column: pone.0143436.s005.xlsx-Blue-Gene_Symbol
Caption: and 246 genes, respectively. A list of genes in each module is provided in **S5 Table**  Annotation of each network module.(XLSX)  Click here for additional data file
Genes (426): ABHD14A ABHD16A ABLIM1 ACADL ACER3 ACSL3 ACTR3B ADAM9 ADAMTS20 ADAMTS3 ADARB1 ADGB ADGRF1 AGBL2 AHCYL1 AHCYL2 AJAP1 AK7 ALDOB ALPG AMPD1 ANAPC4 ANGEL2 ANK3 ARHGAP42 ARL6IP1 ARL8B ARMC10 ASAP1 ASRGL1 ATP5PO ATP6V0D2 ATP6V1A AUTS2 BACE2 BEND7 BIN1 BRD9 BTBD3 BTBD6 BTRC C12orf56 C1GALT1 C4orf50 C6orf89 CACNA1D CANX CATSPERG CBFB CCDC150 CCDC17 CCDC181 CCDC47 CCL28 CCNA1 CCNJ CD164 CDC14A CDC42SE2 CDH18 CDH2 CDH6 CDH8 CDK19 CDR2 CES3 CFAP126 CFAP161 CFAP263 CFAP70 CHD6 CHD8 CHM CHMP2B CHRDL1 CHST3 CHSY3 CIMIP1 CKMT1A CMIP CMTM4 CNIH4 CNTNAP5 COL12A1 COLGALT2 CPN1 CPNE4 CPOX CREB3L4 CRTC3 CST6 CSTPP1 CTNNA3 CTSC CUX2 CYB5R1 CYP26A1 DCAF6 DCLK1 DCP1A DDAH2 DECR2 DGKG DGKI DHFR DLGAP4 DNAH14 DNAH7 DNAI3 DNAJC1 DNAJC24 DNAL4 DNM3 DNMT3A DRC2 DYNC1I2 DZANK1 EDAR EEA1 EFCAB12 EFS ENKUR ENPP3 ENTPD4 EP400 EPB41L3 EPG5 ERC2 ERICH3 ESR1 FADS6 FAF2 FAM107A FBXW9 FGF1 FOXN2 FRS2 FUBP1 GALK2 GALT GAPVD1 GFRA1 GGH GLB1 GLRA2 GMDS GNG7 GPD1 GPRC5A GPRC5B GPSM2 GRIA1 GSPT2 GTF2I H3-3A HAUS8 HECW2 HOATZ HOGA1 HOMER1 HOXA2 HOXA3 HOXB4 HSD11B1 HSD17B12 HTATIP2 HTR1D HTR2C HYDIN IFI30 IFT122 IFT57 IFT80 IGFBP2 INPP1 JCHAIN JPH4 KANSL1L KATNIP KDM5B KDSR KGD4 KMT5B KPNA5 KTN1 LAPTM4A LARGE1 LAS1L LDHB LEF1 LITAF LMBR1L LMCD1 LMTK3 LRCH1 LRIG1 LSM10 MAEA MAGI1 MAGT1 MAP2K3 MAT2B MCCC1 MEOX2 METTL3 MFN1 MICU3 MITF MIXL1 MLLT3 MLPH MMGT1 MORN4 MPZL1 MPZL2 MSRB3 MTCH1 MTHFD1L MTMR10 MTMR7 MYH4 NBL1 NCOA1 NDST2 NEK10 NELFCD NFIA NFIB NFIC NFU1 NKAP NLGN1 NME9 NMNAT2 NMRAL1 NOA1 NR2C1 NSUN5 NT5E NTRK3 NUDT13 NUDT4B NUP88 NYAP2 OARD1 OGDH OGT OPTC OSMR OSR1 OSTM1 OTULIN PABPN1 PADI2 PARP6 PCNP PCTP PDIA5 PDLIM4 PDZK1IP1 PECR PER3 PEX13 PHF20 PHLDA3 PIM2 PIWIL1 PLA2G15 PLA2G3 PLCB4 PPFIBP2 PPP1R3B PPP1R3E PPP2R5C PPP4R3B PPP4R4 PRPF31 PRPF4 PRR16 PRRG1 PSEN1 PSMD10 PSMD9 PTCHD3 PTPRG PTPRN2 PYGL QKI RAB36 RAB40B RABEP1 RABGAP1L RANBP17 RANBP3 RAP1GDS1 RASAL2 RASSF4 RBFOX2 RBM39 RBM5 RBP4 REC8 RHAG RHOBTB3 RHOU RING1 RLBP1 RNF144B ROBO2 RPAIN RPGR RPS20 RSPH4A RTL8C RTN3 SAFB2 SAP130 SART1 SAXO6 SCAND1 SCAPER SCN2A SEC16B SETD5 SFTPB SH2B3 SIRT3 SKIC3 SLC16A10 SLC20A2 SLC28A3 SLC35C1 SLC36A2 SLC38A1 SLC45A3 SLC8A1 SLC9A6 SLCO3A1 SLMAP SLPI SMYD2 SNRNP70 SNTB1 SNX1 SNX12 SNX5 SNX7 SPA17 SPACA9 SPDEF SPEF2 SPHKAP SPICE1 SPIN1 SPP1 SPRY3 SRI SRSF11 ST14 STOX1 STRIP2 STX18 STXBP6 SUCLA2 SUCO SULT2A1 SYNE2 SZT2 TADA3 TAX1BP3 TCF3 TEX10 TEX9 THAP6 THEM5 THNSL2 THOC1 TIAL1 TM4SF1 TMEM144 TMEM229A TMEM267 TMX4 TNPO2 TOB1 TP53BP1 TP53BP2 TRIM16 TRIM37 TRIM44 TRNAU1AP TRPM1 TSC2 TSPAN12 TWSG1 TYMP UBXN11 ULK3 USP14 VEZF1 WASHC3 WDR6 WFDC3 WWOX WWP2 YIPF4 YWHAH ZBTB34 ZC3H11A ZFHX3 ZFHX4 ZMYND8 ZNF263 ZNF277 ZNF280D ZNF407 ZNF513 ZNF571 ZNF629 ZNF692 ZNF711 ZNF773 ZNF862 ZSCAN21 ZSCAN29 ZSWIM6

Column: pone.0143436.s005.xlsx-Turquoise-Gene_Symbol
Caption: and 246 genes, respectively. A list of genes in each module is provided in **S5 Table**  Annotation of each network module.(XLSX)  Click here for additional data file
Genes (709): ABCA8 ABCB10 ABCC4 ABO ACAD10 ACBD5 ACSF3 ACSS2 ACTB ACTR3 ADAM19 ADCY10 ADM AEBP1 AFF1 AFF3 AKAP12 AKTIP ALCAM ALDH8A1 ALG13 ALG2 ALG3 ALMS1 AMY2B ANGPTL2 ANKRA2 ANKRD12 ANKRD23 ANKRD30B ANLN ANTKMT AP1M1 APOBEC3F AQP11 ARGLU1 ARHGAP17 ARHGAP5 ARHGEF3 ARID3A ARID4B ARL4A ARMH4 ARSK ASH1L ASNS ASPSCR1 ASXL1 ATG7 ATOH8 ATP1A1 ATP1B1 ATP6V0A2 ATPAF2 ATRNL1 ATXN1 ATXN7L1 AUTS2 AVL9 AXIN1 BAG6 BANP BAZ2B BCAS4 BCLAF1 BEND7 BEX2 BIN1 BPTF BRD3 BRD4 BRINP3 BTF3L4 C11orf24 C12orf42 C1orf35 C9orf43 CAB39 CABIN1 CADPS2 CALU CAMKMT CAPRIN2 CARD14 CBFA2T2 CBX7 CC2D1B CCDC18 CCDC181 CCDC191 CCDC62 CCDC93 CCDC97 CCNL1 CCNL2 CD14 CD164 CD46 CD63 CD80 CDAN1 CDC14A CDC50A CDC73 CDH4 CDHR1 CDK15 CDK4 CDKAL1 CENPF CENPT CEP128 CEP162 CEP63 CEP70 CFAP276 CFAP47 CFAP91 CHD2 CHD6 CHD8 CIRSR CLDN10 CLIC4 CLK2 CLK3 CMPK1 CNBD1 CNNM1 CNOT1 CNOT2 CNOT4 CNTN4 CNTN6 CNTNAP5 COBL COG5 COMMD7 COX11 CPEB4 CSNK1E CSPG4 CSRNP2 CTBP2 CUL2 CXorf38 CYP4F3 DAB2 DACH2 DAXX DBN1 DCAF7 DCAKD DDX5 DDX6 DES DHTKD1 DHX37 DIDO1 DIP2A DIP2B DIRAS3 DMD DNAH14 DNAJB14 DNAJB9 DNAJC21 DNAJC3 DNASE1L1 DOCK7 DPEP2 DPP10 DPP8 DPYD DPYSL3 DRC9 DTX3L DUSP11 DUSP14 EAF1 ECSIT EDEM1 EFNA5 EIF4EBP2 EMP2 EMSY ENO2 ENTPD1 EP300 EP400 EPC1 EPHB1 EPHB3 ERCC5 ERICH6B ESRRG ETV6 ETV7 EVI5 EXO5 EXOC1 EXOC3 EYA3 EYA4 FAM120B FAM161A FAM162B FAM168B FAM78B FAM81B FANCI FBXL12 FBXL4 FBXO36 FCF1 FDFT1 FDPS FEM1C FES FGGY FKBP15 FKBP1B FMN2 FNBP1 FNBP4 FNDC3A FNDC3B FSTL5 FUBP1 FUCA1 FUT8 FZD1 FZD6 G2E3 GALC GALNT3 GDI2 GFPT1 GHITM GIT2 GLA GLRA2 GNAQ GNB1 GNG12 GOLGA1 GOLT1B GPC1 GPR137B GTF2F1 GTF3C5 GUSB H2BC12 H3-3A H3-3B HACD3 HADHB HDDC2 HDGFL2 HIGD1A HIPK2 HNRNPA2B1 HNRNPD HOXB5 HOXB6 HPSE2 HSPG2 HYI ICE2 IDE IER3IP1 IFI35 IFIT1 IFT172 IFT52 IKZF2 IL11RA IL1A IL1RAPL1 IMMP2L INPP1 INPPL1 INTS3 INTS8 IQCB1 IRF2BP2 IRF3 ITGA5 ITPRID1 ITPRID2 IZUMO4 JADE1 JARID2 JAZF1 JPT1 KANK1 KANSL2 KAT5 KAT6B KAT8 KCNIP2 KCNJ3 KCTD20 KDM5B KIDINS220 KIF16B KIF20A KIF22 KIF23 KIF3A KIF5B KLHL14 KLHL24 KLHL32 KLHL4 KMT2E KMT5B KPNA4 KRIT1 KTN1 KYAT3 LAMB3 LDHA LDHC LGMN LHFPL5 LIF LMAN2 LMAN2L LPAR2 LPCAT2 LPIN1 LRBA LRRFIP2 LUC7L2 LUC7L3 LYSET LYST LYVE1 LYZ MAGT1 MAK16 MAP2K5 MAP3K5 MAPK1IP1L MARCHF6 MARVELD1 MATR3 MBIP MBOAT7 MCCC1 MCFD2 ME3 MECOM MED13 MED13L MED14 MED22 MED24 MED26 MED4 MEIS1 METAP2 MKRN1 MKS1 MLLT3 MMUT MOB1B MON2 MOV10 MPPED2 MPV17 MRPL48 MSH6 MSI2 MSS51 MSX1 MTA1 MTF2 MTG2 MTHFD2 MTMR12 MTMR14 MTMR4 MTNAP1 MTSS1 MYO1C MYO1F MYO9B MYSM1 NAAA NAALADL2 NASP NAV2 NAXE NBAS NCALD NCKAP1 NCOA1 NCOR1 NDUFB5 NECAP2 NEK1 NEK5 NEXN NFYA NIN NIPBL NIPSNAP2 NLGN1 NMNAT1 NMU NOL4 NR2F6 NRDC NRG3 NTRK3 NUCKS1 NUDT15 NUDT16L1 NUPR1 NVL NXF1 NXPE1 OAZ2 OCIAD2 OCRL OGA OGT OPA1 OPALIN OPHN1 ORC4 ORM1 OSBPL9 OTOG OTUD3 OTUD4 OTUD5 OXTR P2RX4 PAF1 PANK1 PARP12 PARP9 PARVB PATZ1 PAXBP1 PBX1 PCBD2 PCDH15 PDCL3 PDE6D PDIA3 PDIA4 PDZK1IP1 PECR PER3 PEX13 PGK1 PGRMC1 PHC1 PHF2 PHF20 PHYH PI4K2B PIGN PKHD1 PLAUR PLD1 PLD5 PLEKHA5 PLEKHA6 PLEKHJ1 PLPP1 PLSCR2 PLXNA2 PLXNC1 PNISR POLG2 POU2F1 PPFIBP1 PPM1B PPP1R12B PPP1R13B PPP1R7 PPP2R5C PPP3CB PPP4C PPP6R3 PREX2 PRKACA PRKAR2A PRKD3 PROX2 PRPF40B PSEN1 PSMD14 PSMF1 PSMG1 PTBP2 PTPN11 PTPRF PTPRG PUF60 PUM1 PYGB QSOX1 RAB11FIP5 RAB3GAP2 RALGPS2 RALY RAP1GDS1 RBBP5 RBBP6 RBM10 RBM17 RBM23 RBM25 RBM26 RBM39 RBM44 RCN1 RCOR3 RECQL REXO2 RGL1 RGS3 RNF214 RNF25 RNF31 RNF40 ROR1 RORA RPGR RPL10A RPL36A RPN1 RPS6KA5 RPS6KC1 RSPRY1 RSRP1 RYBP S100PBP SANBR SAT1 SATB1 SCD5 SCFD2 SDC2 SDK1 SEC16B SEC61A2 SELENOM SERBP1 SERHL2 SERPINC1 SETBP1 SETDB1 SF3A1 SF3B1 SH3BP4 SHCBP1L SHPRH SLC12A4 SLC12A8 SLC15A1 SLC17A5 SLC1A5 SLC23A2 SLC24A4 SLC25A29 SLC29A1 SLC30A9 SLC31A2 SLC39A14 SLC7A6OS SLC9A9 SLF1 SLIT1 SLTM SMARCA1 SMARCA4 SMC3 SND1 SNRNP200 SNX14 SNX15 SON SORBS2 SORL1 SOWAHA SPACDR SPAG11A SPAST SPIN1 SPOCK2 SPPL2B SREK1 SRGAP2 SRP19 SRPK2 SRSF2 SRSF4 STAG1 STARD3NL STX11 STX12 STX18 SUPT20H TBL1X TCEANC TCERG1 TCP11L2 TDRD3 TDRD7 TEAD4 TENT2 TET2 TGFB2 THOC2 THRA TIAM2 TIGD4 TMBIM6 TMC4 TMED5 TMED9 TMEM117 TMEM125 TMEM160 TMEM185B TMEM42 TMEM62 TMEM87A TNRC6A TNRC6C TOB2 TOGARAM1 TP53RK TPD52L2 TPR TRA2A TRANK1 TRIM26 TRIM37 TRIM41 TRIP12 TRMT10A TSC1 TSEN15 TSEN34 TSN TSPAN7 TTC21A TTC21B TTC7B TUT4 UACA UBA3 UBE2J1 UBE2W UBE3B UBIAD1 UCKL1 UGP2 UNC79 UPF3B URI1 USP34 VAT1 VPS54 VPS72 VSIG4 VTI1A WDR47 WDR59 WTIP WWP1 YEATS2 YIF1A YLPM1 ZBTB20 ZBTB35 ZC3H13 ZC3H7B ZC4H2 ZFPM2 ZFYVE1 ZFYVE16 ZKSCAN8 ZMYM6 ZNF142 ZNF227 ZNF236 ZNF333 ZNF350 ZNF382 ZNF384 ZNF512 ZNF518A ZNF567 ZNF568 ZNF605 ZNF613 ZNF618 ZNF677 ZNF804B ZRANB2

Column: pone.0143436.s003.xlsx-C1-Gene_Symbol
Caption: 926 and 893 DEGs, respectively. More detailed clustering results with DEGs are shown in **S3 Table**  List of genes in each cluster.(XLSX)  Click here for additional data file
Genes (436): ABR ACAA2 ACKR1 ACO1 ACOX1 ACSL1 ACSL4 ACVR2A ADAM9 ADAMTS3 ADAMTS9 ADGRL2 ADM AFG3L2 AGRN AGT AIF1 AJAP1 AK2 AKAP1 ALDH7A1 ALOX5AP ANKRD2 ANKRD46 ANLN APLP2 APOD AQP8 ARF6 ARHGEF10L ASPH ATG2B ATP6AP2 B4GALT5 BANK1 BCAP29 BHLHE40 BLVRB BMAL1 BMERB1 BMP2 BOC BSG BTBD3 BTG2 BZW1 C1S C2 C2CD4A C2CD5 C7 C8orf76 CADM1 CALU CANX CARMIL1 CASP1 CCDC51 CCDC88A CCL19 CCL2 CCL8 CCR5 CCRL2 CCS CD164 CD2AP CD300A CD34 CD53 CDC42BPA CDC50A CDH11 CDH8 CEBPD CELSR1 CENPF CFAP53 CFL2 CIITA CKS1B CLIP1 CLN5 CNTLN COL12A1 COL21A1 CPB1 CPD CPEB2 CPOX CPS1 CRABP1 CREBL2 CRLF3 CSF1R CSGALNACT1 CTDSP2 CTDSPL CTNNB1 CTSC CUX1 CXCL13 CXCL14 CYP19A1 CYP26B1 DAAM1 DAB2 DCLK2 DIAPH2 DIXDC1 DNAH11 DNAH14 DNAJB14 DPP4 DPPA5 DRGX DSE DSEL DYNC2H1 EAF2 ECHDC1 ECM1 EDN1 EDNRB ELOVL6 ENDOD1 ENG ENPEP EPAS1 EPB41L1 EPB41L3 EPCIP EPS15 ERC1 ESAM ETF1 ETV6 EXOC5 EXOC6B EXPH5 F2 F2RL3 F3 FADS6 FAM13C FAM78B FANCL FAT3 FCF1 FEZ2 FGF2 FLT1 FNDC3B FOXN2 FUCA1 FXYD6 GALNT2 GAREM1 GGT1 GINM1 GJA4 GJA5 GLRB GLUD1 GNAI2 GNG12 GNG2 GOLM1 GPR137B GPRC5A GPRC5B GPX4 GRB7 GRIN2A GSDMA GSDME GSR GULP1 HBE1 HBZ HCK HEATR1 HECW2 HLA-DOA HMOX1 HPGD HSD11B1 HSD17B1 HSD17B2 HTATIP2 ICAM1 IDH2 IER3IP1 IGFBP1 IGFBP5 IL10 IL33 IL4R IMMT IMPA1 INHBA INHBB IQCK IRF2BP2 IRF5 ITGA2 ITGB1 ITM2A JAK3 JAM2 JUNB KATNBL1 KCNE3 KCNMA1 KDR KIRREL1 LACTB2 LARP4 LCLAT1 LCP1 LEPROT LIF LIMD2 LIMS2 LMCD1 LMO4 LOX LRP1B LRP2 LRP8 LRRC15 LRRC4C LRRFIP1 LRRTM3 LUZP1 MAGT1 MAP3K3 MAP3K7 MAPK9 MARS2 MARVELD1 MBNL1 MCC MED13L METTL21A METTL22 MIDN MILR1 MINDY2 MMRN2 MORF4L1 MOSPD2 MRPL44 MSRB3 MTMR3 MTMR6 MYBL2 MYH10 MYO1B MYO5C NABP1 NFKBIZ NIPAL1 NIPSNAP1 NLRP6 NMT2 NOS3 NRIP1 NUDT4B ODAD1 OGDHL OSBPL3 P2RY12 PAIP1 PALM2AKAP2 PAPSS1 PAQR5 PARP8 PATJ PCK1 PCYOX1 PDE1B PDGFD PDLIM7 PGAP3 PICALM PID1 PIWIL1 PLA2G10 PLAUR PLCG2 PLN PLVAP PLXNB2 PLXNC1 PMAIP1 PMEPA1 POT1 POU2F1 PPIC PPP1R18 PPT1 PRKAA1 PRKAB2 PRKACB PRKAR2A PROM1 PROS1 PRRT2 PSD2 PSEN1 PSMB5 PTP4A2 PTPMT1 PTPN11 PTPN2 PXDC1 RAB11A RAB11FIP1 RAB15 RAB3B RAP1GDS1 RARRES2 RARS2 RASGEF1B RASSF6 RBM18 REM1 RGS1 RHOB RHOBTB2 RHOG RIMS2 RIPOR1 RNASET2 RNFT2 ROBO2 RPN1 RPS20 RTN3 RUFY3 S100A13 SCD5 SCGN SCIN SCML2 SCTR SDC4 SDHD SECISBP2 SEMA6A SERPINA7 SERPINE2 SERPING1 SHROOM2 SIDT1 SIRT5 SLC19A3 SLC1A1 SLC25A36 SLC25A37 SLC27A6 SLC2A13 SLC36A2 SLC40A1 SLC6A17 SLCO1A2 SLCO2B1 SLPI SMARCA2 SORCS3 SPC25 SPI1 SPINT1 SPNS2 SPOCK1 SPP1 SRC ST6GALNAC3 ST8SIA2 STARD3 STK3 STK4 SUCLG2 SUMF1 SWAP70 SYCP3 SYNPO2 SYPL1 TAX1BP3 TBC1D5 TEAD4 TEX261 TFRC TGFBR1 TGFBR2 TGFBR3 THBD THBS1 THY1 TIE1 TIPE2 TLN2 TLR2 TLR4 TMED5 TMEM161B TMEM201 TMEM254 TMEM59 TMEM70 TNFAIP8 TNFSF10 TOX TPM2 TPM4 UBE2E1 UGCG ULK2 UNC13D UQCRC1 USP25 USP34 VAPB VCAN VSIG4 VWF XPO6 XRCC4 YIF1B ZBTB2 ZFHX3 ZNF267 ZNF521 ZNF608 ZNF716
